Gene lists read by software from the paper's tables and supplementary files (Rummagene). Names were converted to human gene symbols, whatever the organism studied; row order is not kept.

Genes (9): CYP26B1, HMOX1, HSPA5, HSPA8, HSPH1, IP6K3, NR4A1, SQSTM1, TNFAIP3
Column: supplemtary_table_2_bbaa387.xlsx-Up_regulated_pathways_of_virus-Genes

Genes (7): CALR, DNAJA3, DNAJA4, DNAJB1, GAPDH, HSPA8, HSPH1
Column: supplementary_material-1109-1st_bbaa387.doc-0-Gene_name

Paper: PMC7929461
